Paper: PMC12436147 (part 2 of 3)
Gene lists read by software from the paper's tables and supplementary files (Rummagene). Names were converted to human gene symbols, whatever the organism studied; row order is not kept.

Column: 41380_2025_3032_MOESM1_ESM.xlsx-ST3-Unnamed_12
Genes (497): METAP1D, QSOX1, HEXIM1, TGFA, MCEMP1, GZMB, NHLRC3, LGALS4, WAS, IFNLR1, YTHDF3, IRAK4, RAB6A, ACHE, GMPR, MPIG6B, TP53BP1, LTO1, VAMP8, INHBB, SCGB3A1, PDGFB, CD244, ORM1, RNF168, CXCL9, STX5, GIMAP7, HEG1, ADD1, SPRED2, PER3, NRGN, ARHGAP45, BTN2A1, EIF4E, PSTPIP2, SDK2, IFNG, CTBS, TSPYL1, C1QA, RABEP1, GALNT3, GAPDH, CDON, RICTOR, AXIN1, KLRB1, MYO9B, SERPINF1, IL18, SELL, HGF, ST8SIA1, MGMT, CD300A, CELSR2, ANKMY2, TPP1, LGALS9, SIGLEC1, SCRN1, GNPDA2, SPRY2, SERPINB8, SIGLEC10, DAAM1, DDI2, CD36, CD84, CD6, CFD, MATN2, MANF, EPHA4, ARHGEF12, PRDX3, CRELD2, LZTFL1, CASP9, ERP29, PSIP1, APPL2, CNTNAP2, SIRPB1, VASP, GCHFR, BID, MTDH, DBNL, LMOD1, CD200R1, AFAP1, MERTK, CD40LG, GZMA, PRDX5, ERMAP, C3, CLEC4G, HSPA1A, TLR3, TLR1, MGLL, CLU, TNF, PDLIM7, CFH, PCDH1, TF, SERPINF2, IL15RA, FIS1, PTP4A3, GLRX5, MZB1, CD58, IL6, VNN1, FCRL3, PF4, TXN, MST1, DENR, CD40, LCAT, AMN, DGKZ, VASH1, FOXO1, ADGRD1, PRR5, ECM1, HCLS1, ITGA6, RNASE1, NUB1, ANXA11, CEMIP2, BACH1, MXRA8, TIMP3, HIF1A, ISM1, NFATC1, PTPN9, SERPINC1, CD3G, CXCL6, ITGA2, CD4, PINLYP, CXCL1, TRIM21, EP300, GSR, INSR, CD79B, MMP1, IL4R, PRR4, NCF2, RIDA, LTBR, IL12RB2, CRIM1, SIRT1, BAG4, CLEC4C, CTRC, UROD, IL18R1, F10, ZBP1, FLT3LG, TBC1D5, DNAJB6, PTPRM, KLRD1, PRSS22, SAMD9L, CTSO, TLR4, ADGRE2, FSTL3, DBH, CFP, SNX15, HLA-E, IL12RB1, NCLN, ADA, NUMB, UBE2Z, PAXX, ERBB3, SERPINA1, CKAP4, JUN, IL31RA, ARNT, KYNU, MOCS2, SLAMF7, CSF1R, SPART, YY1, PDE5A, WASL, IDO1, UBXN1, IL15, REPS1, CA8, POLR2A, TERF1, LY9, SHMT1, HLA-DRA, RAP1A, NELL2, PREB, NEDD9, LHPP, APOD, ACTN4, C1RL, PLA2G4A, CSF1, PNPT1, CASP2, COLEC12, DTD1, CCN2, CRELD1, STAT2, CRKL, FCRL6, EIF4G1, EGF, CSF2RB, TGOLN2, PSMG3, KLRF1, DFFA, SCGB3A2, NCR1, ACP1, PLAUR, CLEC12A, BSG, IL32, CLEC4A, TPSAB1, CTSC, FASLG, RNASE6, IL10RA, PADI2, IL10RB, TRAF3, NT5C3A, TNFSF10, VEGFA, BNIP3L, PHYKPL, FGF2, IL20RB, ITIH4, ATP5IF1, CLEC4D, CR1, ESR1, SKAP2, TNFAIP8, CEBPA, APOL1, EDAR, IL17D, DBN1, FKBP1B, SERPINI1, FCAR, AGRP, ITGAL, GMPR2, PSMG4, PRDX2, BCL2L11, FN1, LTA, CEP164, ACE, STX7, TGFBR1, AKAP12, ATRN, ICA1, PSPN, LAMP3, DAPP1, GIT1, ADAM23, EPHA1, NBN, CEACAM21, ESM1, DNPH1, SNCA, LY75, CST7, IL4, CD160, BTN3A2, NEDD4L, IL1RN, TNFSF13, TIPE2, CD22, LRRN1, CRISP3, FGFR4, SPINT2, KLKB1, GPI, DECR1, CXCL8, ENPP5, RALB, IL16, AGER, NEXN, F12, EGLN1, MDH1, IL24, TOP2B, SCRIB, B4GALT1, TRAF2, LILRB4, FCN1, PEPD, PPM1B, PCBD1, SERPING1, MVK, HPCAL1, LSP1, SPINK2, PGLYRP2, JAM3, GP5, LYVE1, VEGFB, NDUFA5, THSD1, FUOM, PALLD, TNFRSF11A, PARP1, IL1R2, AOC1, PPL, PTGES2, NAGPA, YWHAQ, TANK, TNFRSF14, S100A13, RAB37, CTSE, GIPR, CLEC7A, SMPDL3A, NFAT5, BCL2L15, BABAM1, TBCA, PRKAB1, ADAMTS4, SUMF1, LGMN, RLN2, PLXNA4, PI16, PPBP, PRKG1, NME1, FXYD5, ADAMTS1, SELPLG, CACYBP, AGRN, PLCB1, BLNK, CLEC3B, CAT, CD7, LAIR1, TNFRSF17, TNFRSF4, CXCL10, DNAJB2, CCNE1, OSM, DNAJA2, ADAM12, MICB, CD226, ROBO1, PIKFYVE, IL17RB, RBPMS, RABGAP1L, APOA2, ASGR2, EVI5, CD72, TSC1, DCTD, LAP3, ST13, NCK2, PZP, NECTIN1, NAGA, PROS1, GSN, TRIM5, PTX3, CSF3R, SELENOP, TREML1, IFNGR1, RELB, OSCAR, TPD52L2, LRG1, C5, CPOX, EIF5A, NUDC, IL1B, MRPS16, CD48, SRPK2, OLFM4, TCN1, CCL25, IL10, LGALS3BP, TNFSF12, F2R, BCR, FCRL2, CCL28, CD70, B2M, FOXJ3, GBP2, NME3, MAPK9, KDM3A, MKI67, REG4, ANXA1, PRKCQ, CSNK1D, GLOD4, IL7, PGF, SEMA6C, CD83, TP53I3, PDIA3, DAPK2, SLAMF1, ANGPT1, IL21R, CD200, ABO, VTI1A, MAP2K6, TNFRSF13C, DAG1, FST, SMPD3, RPA2, COL5A1, STX8, PIK3AP1, BTD, CLIP2, ACYP1, NFATC3

Column: 41380_2025_3032_MOESM1_ESM.xlsx-ST4-Supplementary_Table4_Dorsolateral_prefrontal_cortex_pQTLs_that_were_selected_as_genetic_instruments_for_MR_analyses_ROSMAP; 41380_2025_3032_MOESM1_ESM.xlsx-ST4-Unnamed_11
Genes (45): GLRX5, PI16, S100A13, TGOLN2, CD200, ECM1, ANXA11, ADD1, CLIP2, RABEP1, DPP10, PON1, PEPD, ACYP1, LHPP, ACE, LZTFL1, RPA2, TRAF3, ITGA6, CPOX, CA8, GOPC, SERPINB8, NME1, ACP1, LSP1, CAT, PRKG1, FABP1, BTN2A1, DBNL, ADA, SOD3, DECR1, FOLH1, SHMT1, RAB37, TXN, CASP9, MGMT, TP53I3, ANKMY2, NT5C3A, SUSD5

Column: 41380_2025_3032_MOESM1_ESM.xlsx-ST5-Supplementary_Table5_Brain_cortex_eQTLs_that_were_selected_as_instruments_for_the_MR_analyses_METABRAIN
Genes (419): HCLS1, NECTIN1, IL16, TNFRSF4, NEXN, PTP4A3, DDI2, STX8, ENAH, CLEC4G, PRSS22, SFRP4, PROS1, LYVE1, IL4, CDSN, SCRN1, PSMG4, TF, PLA2G4A, DAND5, F11, SCGB1A1, CLIP2, SPINT2, SIRT1, CHAD, ACP1, LGMN, TNFSF13, CFHR4, CD72, C7, PDLIM7, RIDA, RALB, CD4, C5, BMPER, TERF1, YWHAQ, BSG, CD200R1, AGRN, FGF2, FXYD5, GBP2, TPSG1, PSMG3, TLR1, CD276, LIFR, NCLN, QSOX1, PDE5A, UBE2Z, ADAM23, CRLF1, PRDX3, KLK7, TRIM5, GSN, CKMT1A, CD36, UNC5D, SIRPB1, AMN, CTSO, BLNK, TGFA, PLXNA4, RNASE6, IL10RB, PPL, ANGPTL2, GPI, TRAF3, MICB, CD22, TYRP1, NUB1, AKAP12, IL17D, ADAM12, ABO, PON3, PGR, PRKAB1, TCN1, CD200, CSF1R, PER3, PDIA3, TNFAIP8, PRDX5, EVI5, SCRIB, DECR1, DCTD, CEACAM21, KLRD1, SERPINF2, STX7, GALNT3, APPL2, SERPINC1, ACYP1, FGFR4, TREM2, RABEP1, MAPK9, S100A13, TPD52L2, APOD, PALLD, EIF4E, ATRN, ENPP7, PEPD, METAP1D, TBCA, RAP1A, TPSAB1, CAT, PON1, SPON1, SELL, IFNGR1, IL12RB2, DPP10, IL36R, CPA4, ALDH3A1, MILR1, DAAM1, SPINK2, DBNL, CST1, OLFM4, TNFRSF17, ECM1, INSR, PADI2, VNN1, IL1A, SCGN, GC, APOL1, BTN2A1, PHYKPL, SEMA6C, IL4R, GOPC, IL32, LAT, SERPINB8, FGF20, HLA-DRA, AXIN1, LMOD1, CFB, PI16, PIK3AP1, PRKCQ, JAM3, EP300, TXN, CLEC7A, GP5, TNFRSF11B, TP53I3, GNPDA2, ADA, FCRL6, DNPH1, PNPT1, C1QL2, IL18, SIGLEC10, APOB, CPB2, BTD, DGKA, ICA1, GLOD4, PTH1R, BCR, NDUFA5, NAGA, ARTN, SELENOP, ATP5IF1, A1BG, F2R, SMPDL3A, SERPINA5, CD300A, SHBG, RNASE4, SNX15, PCBD1, TOP2B, SKAP2, IL5, CTSC, CTBS, SAMD9L, ADGRD1, TBC1D5, F10, DBN1, FKBP1B, TRIM21, CCL20, RABGAP1L, DENR, GAL, CA8, PLG, BCHE, RNASE1, GSR, ANGPT1, LSP1, FGF5, C9, CRKL, IGFL4, CDON, MLN, ARHGAP45, PENK, CD83, GIPR, MGMT, DDX4, CSF2RB, MEPE, SAA4, FGL1, FGF6, FUOM, RPA2, EIF5A, HLA-E, ADH1B, IFNLR1, PARP1, ADGRE2, FOLH1, BID, CR1, SERPING1, OMD, LTBR, RBPMS, SUSD5, BANK1, HGFAC, UROD, C1QA, IL21R, LAP3, ARNT, DBH, GLRX5, LY75, IL17RB, HMCN2, KDM3A, MVK, CPOX, LRIG3, HGF, SMPD3, KYNU, CRIM1, ST8SIA1, CELSR2, THSD1, EGLN1, WNT9A, SERPINA6, REPS1, KLKB1, MGLL, SUMF1, ADAMTS4, CXCL12, RNF168, AFAP1, GHR, FABP1, CRELD2, NT5C3A, CRELD1, CTSE, CLEC12A, SOD3, IL20RA, LRRN1, GMPR, CCL3, IL15, SERPINF1, TNFRSF13C, TNFRSF14, MERTK, ITGA6, IL18R1, PINLYP, ANXA11, AGT, MOCS2, NFATC3, IL33, FCN1, MXRA8, GIT1, MPIG6B, F2, VASH1, DAPK2, MYO9B, CCL25, IL15RA, IL1RN, CD84, MATN2, MTDH, EPCAM, SERPIND1, LGALS4, CFD, NCK2, LHPP, CST7, SCGB3A1, HEXIM1, ERMAP, C1QTNF9, ITGA2, IL7, MEGF10, CEP164, FN1, ERBB3, LATS1, IL12RB1, CD40, ACE, CFH, FIS1, RAB6A, HEG1, OSCAR, TNFRSF11A, PTX3, LTA, SERPINI1, DTD1, CCL22, COLEC12, COL9A1, ROBO1, CLSTN2, EPHA1, BCL2L11, MRPS16, SMOC2, LY6D, ITIH4, CASP9, GLI2, PRKG1, SCG3, BCL2L15, TNFSF12, TLR4, NUDC, SHMT1, ENPP5, LAIR1, PTGES2, CD6, CD244, FCAR, ACRV1, NHERF1, MST1, NAGPA, FGF12, NUMB, AGER, SLC39A5, LGALS9, LILRB4, VEGFB, RAB37, ESR1, CFI, ANKMY2, BTN3A2, EGF, F12, NFATC1, SDK2, PLCB1, COL5A1, PTPRM, NEDD9, DNER, APOC1, CXADR, TSC1, PRELP, LPA, PRR4, NME1

Column: 41380_2025_3032_MOESM1_ESM.xlsx-ST5-Unnamed_1
Genes (420): DNER, HEXIM1, CSF1R, DGKA, CD36, SPINK2, CCL20, NDUFA5, PLG, ATP5IF1, AGRN, IL36R, PSMG4, PTH1R, KLK7, PRSS22, SERPINB8, IL1A, BSG, APOL1, BTD, TNFRSF17, PALLD, EPHA1, EPCAM, SPINT2, PADI2, ADA, IL15, IL17RB, NECTIN1, CD83, IL33, FIS1, ROBO1, LTA, BMPER, CTSC, SAMD9L, DAAM1, IL1RN, MILR1, NHERF1, GLRX5, ANGPT1, LATS1, LMOD1, YWHAQ, AGER, TF, ADAMTS4, DNPH1, KDM3A, NEDD9, ACRV1, CPOX, AMN, IL7, SFRP4, CPB2, SHBG, F11, ITIH4, APPL2, MATN2, PHYKPL, SOD3, EGF, APOC1, LGALS9, MERTK, RBPMS, ANXA11, CCL25, PCBD1, TNFRSF11B, CLIP2, KYNU, EGLN1, LRIG3, ADH1B, PRKCQ, PTGES2, FGF2, ADGRE2, FN1, PON3, SLC39A5, TBCA, NAGA, LAT, CAT, IL32, MVK, FUOM, TYRP1, DDI2, S100A13, PPL, SERPINF1, COL9A1, SCRN1, C1QA, PDLIM7, CD40, PTX3, DAND5, RNASE6, PNPT1, STX7, SHMT1, CD276, PRDX5, ENPP5, MTDH, SERPINA5, CFD, INSR, SERPIND1, MST1, PINLYP, TNFSF13, GIPR, SNX15, PDE5A, BID, SIRPB1, BCR, TSC1, SCGB1A1, BCL2L15, TOP2B, RNASE1, C5, C1QTNF9, NUMB, IL18, DTD1, IGFL4, SPON1, IL17D, MAPK9, JAM3, TGFA, IL4, PER3, MRPS16, SMPD3, SELL, NUB1, ABO, RAB6A, TNFRSF11A, OLFM4, TXN, TNFAIP8, NAGPA, CEP164, GSN, OSCAR, AFAP1, PON1, SCRIB, ITGA6, TBC1D5, DBN1, IL12RB2, CFHR4, FGL1, IL4R, NEXN, SERPINF2, APOD, CFI, SERPINI1, ERBB3, RNASE4, CRELD2, QSOX1, ARTN, FGFR4, RPA2, NFATC1, RAB37, HLA-E, GP5, CTSO, IL5, SERPINA6, C7, CSF2RB, PARP1, LYVE1, ANKMY2, REPS1, TREM2, NME1, GC, BCL2L11, THSD1, DAPK2, PRKAB1, PENK, PEPD, LPA, SAA4, COLEC12, CCL3, CDSN, PTP4A3, TNFRSF4, CRKL, GLI2, GHR, GPI, AGT, CD84, FXYD5, LTBR, DCTD, SMPDL3A, BLNK, ENPP7, MGLL, OMD, ESR1, NCLN, PRR4, TPSG1, ITGA2, LGMN, PAXX, FCN1, CA8, PLXNA4, UROD, SCG3, AXIN1, GIT1, CST7, UNC5D, HLA-DRA, GNPDA2, KLKB1, TNFSF12, TRIM5, DDX4, FGF20, FABP1, CFH, IL18R1, ACE, LY75, NUDC, CTBS, TNFRSF13C, GLOD4, CD22, HCLS1, F10, RABGAP1L, LRRN1, SDK2, DPP10, F2R, METAP1D, ECM1, ICA1, IL10RB, CD300A, ARHGAP45, FGF5, FCAR, PROS1, CTSE, PRDX3, RIDA, IL21R, CEACAM21, GMPR, TERF1, UBE2Z, SUSD5, EIF4E, LILRB4, SCGN, NT5C3A, CFB, AKAP12, LAIR1, SERPING1, STX8, F2, SCGB3A1, ATRN, EIF5A, CD244, LSP1, RNF168, MEPE, CD72, ADAM23, DBNL, BTN2A1, RAP1A, FGF6, SMOC2, SIGLEC10, SEMA6C, A1BG, CDON, LIFR, PTPRM, MOCS2, PRELP, VASH1, SUMF1, MPIG6B, PDIA3, WNT9A, PSMG3, TP53I3, CD6, GBP2, GAL, ADAM12, FOLH1, SELENOP, VEGFB, MXRA8, ANGPTL2, VNN1, TCN1, DENR, MICB, PRKG1, DBH, FCRL6, LGALS4, CCL22, NCK2, FGF12, C1QL2, EVI5, CELSR2, CRLF1, ERMAP, RABEP1, LY6D, MEGF10, COL5A1, TPD52L2, CXADR, CD4, DECR1, CST1, TRIM21, BCHE, MGMT, TRAF3, GALNT3, CLEC7A, PI16, CLEC4G, IFNLR1, IFNGR1, ACP1, BANK1, SIRT1, TNFRSF14, NFATC3, ALDH3A1, ST8SIA1, MLN, LHPP, ACYP1, CR1, MYO9B, PIK3AP1, CLSTN2, CPA4, CHAD, C9, GSR, IL20RA, IL15RA, CRIM1, CASP9, BTN3A2, FKBP1B, SKAP2, HEG1, PLA2G4A, APOB, TLR1, ENAH, CD200R1, HGF, CKMT1A, TLR4, TPSAB1, CLEC12A, CD200, ADGRD1, CRELD1, ARNT, EP300, PGR, IL16, HGFAC, IL12RB1, PLCB1, SERPINC1, RALB, GOPC, CXCL12, HMCN2, LAP3, F12, KLRD1

Column: 41380_2025_3032_MOESM1_ESM.xlsx-ST7-Unnamed_17
Genes (721): RGS8, NPHS1, ADAM12, F2, EVI5, CSF1R, SFRP4, NFATC1, PCBD1, PALLD, MXRA8, AOC1, SCGB1A1, PRKAB1, PPM1B, CD5L, AHSG, ADAMTS1, TNFRSF14, LSP1, PTPN6, PGLYRP2, CA8, APOL1, FCN1, SERPINA3, SELPLG, C5, CEACAM21, AMY1B, CD244, NFATC3, CD83, ANGPTL4, PDGFB, ITGA11, ADH1B, CAT, CSF3, EPHA1, MKI67, SUSD5, GIT1, NHLRC3, SERPINI1, SYAP1, CCL21, GPI, NUMB, ANXA1, DNPH1, NELL2, TREM2, CD200R1, SLAMF7, SEMA3G, BCHE, FGF6, GBP2, TNFSF12, CSF2RB, PTRHD1, APPL2, IL1B, LTBR, CXCL6, TSC1, EIF5A, DPP10, BMP10, NCK2, C1orf56, PLA2G4A, TPSAB1, LRIG3, PLXNA4, ENAH, ITM2A, DAPK2, ADA, SPON1, COL9A1, TFF2, DENR, PZP, GLOD4, CST7, BAG4, AMBN, NRGN, SCRIB, ZBP1, SUMF1, PREB, FGF12, IL13, TNFRSF4, CSH1, NEDD9, APOF, RABGAP1L, CKAP4, PROK1, CEP164, PARP1, AKAP12, MMP10, CCL25, PGF, MTDH, GAPDH, PPP1R9B, LILRB4, DCTD, LGALS3BP, IL36R, NAGPA, SERPINA6, CASP2, DDI2, IL33, IL17D, RELB, ARTN, CPOX, CTRC, CD300A, ATP5IF1, SIT1, ACRV1, GLA, TXN, REPS1, MANF, YY1, IL22RA1, OSCAR, PLCB1, BTN3A2, XIAP, ACYP1, PSMG3, CXCL10, SERPINF1, GZMA, MPIG6B, NUDC, LIFR, EGF, MEGF10, LYVE1, ICA1, ST8SIA1, SCGB3A1, BACH1, ACP1, UNC5D, METAP1D, IL17A, DBN1, IL2RB, EPCAM, APOC1, CTSC, CXCL3, SERPINA1, SCGB3A2, WAS, VAMP8, SHBG, APOA2, CLU, AMY1C, PDLIM7, VNN1, IL6, STX5, AFM, HSD11B1, LTO1, JAM3, TSPYL1, BANK1, ISM1, CRHBP, CRLF1, ITGA2, MZB1, REG4, DNAJB6, F11, KLK7, C1S, IL31RA, NTF3, TRAF3, IL15RA, S100A13, RNASE6, HLA-E, A1BG, LMOD1, NECTIN1, DNER, IL12RB1, SMPDL3A, TANK, ADAMTS4, RNF168, SNCA, POF1B, C3, BLNK, MAPK9, IL17F, CCN2, HGF, TRIM5, PER3, TPT1, ACHE, STX7, TNFRSF13B, ERP29, SPRED2, TP53BP1, SRPK2, APOA1, TGFBR1, NDUFA5, FUOM, TGFA, PHYKPL, VEGFB, BTN2A1, CASP9, MERTK, RPA2, ENPP5, B4GALT1, LAMA4, ADAM23, FOXO1, CSF1, GAL, IL15, PRSS8, CD3G, CCL13, HDAC8, IDO1, PPL, PTX3, ITIH4, CCL28, DNAJA2, VTI1A, CD79B, PADI2, CD6, CD40, STX8, TP53I3, LRG1, AMOT, GOPC, SCGN, LGALS4, FIS1, ADGRE2, SIGLEC10, MYOM3, CKMT1A, SPINK2, BSG, CCNE1, CRELD2, HCLS1, AGT, YTHDF3, KYNU, SPINT2, GP5, CFB, TGOLN2, ASGR2, SLITRK1, MICB, TLR3, INSR, PDIA3, CGB8, ARHGAP45, CD226, CD58, RALB, IL21R, FN1, PRR5, FKBP1B, GLRX5, IL12B, IL12RB2, GIPR, TNFSF10, B2M, MICA, MRC1, PRDX5, GIMAP7, CST1, TCN1, GMPR, SNX15, PTPN9, CRIM1, PDZK1, KRT19, CD84, APOB, NFASC, PRELP, AKR7L, DAPP1, TERF1, TNFSF13, PNLIPRP2, BCL2L15, DEFB103A, SULT2A1, DBNL, C1R, PINLYP, SH2D1A, CPB2, AXIN1, MOCS2, CD7, IL16, MFAP4, TIMP3, IFNLR1, SELENOP, CLEC4C, TPSG1, LAIR1, CRISP3, IL10RB, LZTFL1, MYO9B, CLEC12A, CFHR4, UBE2Z, MST1, SCG3, TPP1, ANKMY2, CELSR2, TBC1D5, RABEP1, ITGAL, CLEC3B, RNASE1, KLRD1, IL20RA, CCL17, TIPE2, PSIP1, VEGFA, SMPD3, PSPN, OSM, C8B, KLRB1, CXADR, CLEC4G, NXPH3, TLR1, LAMP3, TNFRSF11A, SLC39A5, CCL3, ROBO1, BABAM1, TPD52L2, MBL2, MVK, TGFB1, GMPR2, CPA4, CSNK1D, FGF20, QSOX1, LY9, CD72, LHPP, SELL, CHRDL1, IL1R2, SERPINF2, HMCN2, FCRL2, CXCL8, SCRN1, MILR1, RIDA, NRTN, ESM1, HIF1A, CD160, LTA, NCR1, FGA, PIK3AP1, CD48, ECM1, ANXA11, RNASE4, CD22, LAP3, VEGFD, PON1, CFHR5, SERPING1, RBPMS, ARHGEF12, CTSO, SHMT1, CDON, CGB5, HSPA1A, ABO, PAPPA, KDM3A, INHBB, ANGPTL2, DAG1, DTD1, FGF2, FGF5, TRAF2, IRAK4, FCRL6, CCL11, CLSTN2, CFHR2, CXCL1, MCEMP1, DAND5, CRELD1, NFAT5, SERPINC1, SEMA6C, EDNRB, SIRPB1, GLI2, PGR, F12, CEBPA, CD276, SIGLEC1, FGFR4, CCL24, IL17RB, ACTN4, PI16, C1QL2, ERBB3, CCL26, CACYBP, PRDX3, RAB37, DGKZ, MGLL, DIPK2B, EIF4G1, UROD, ANGPT1, CHAD, ITGB6, SERPIND1, KLKB1, HRG, IL31, ORM1, TREML1, PLAUR, GZMB, PLG, TLR4, IFNG, AGER, LGMN, C1QA, SERPINB8, FOXJ3, AFAP1, TTR, ADD1, FABP9, IDS, IGFL4, TOP2B, ERMAP, EGLN1, TNF, ALPI, IL32, CLEC7A, FCAR, FGL1, DFFA, ST13, ALDH3A1, CCL22, NME3, ITGA6, SERPINA4, FOLH1, EIF4E, SPRY2, F13B, IL5, F10, PRR4, IL17C, GHR, SAMD9L, CR1, AGRN, APCS, C9, DECR1, LY75, TF, PRKCQ, PTGES2, DEFB103B, TNFRSF17, PAXX, F2R, PF4, SKAP2, SOD3, WASL, GALNT3, IL1RN, APOE, ADGRD1, LRRN1, IL10, HPCAL1, DNAJB2, CCL7, AGRP, PCDH1, GC, CLIP2, STAT2, GSR, SPINK4, CD70, DAAM1, PDE5A, IRAK1, EPO, FSTL3, PEPD, BNIP3L, CD36, DGKA, GNPDA2, BCL2L11, LGALS9, EDAR, CFI, IL36G, PRSS22, HEXIM1, ATRN, CFP, ARNT, C1QTNF9, AMN, PIKFYVE, PNPT1, DBH, NCLN, MEPE, C6orf58, CD40LG, VASP, CCL20, HEG1, BMPER, PKLR, BCR, NEXN, CSF3R, MRPS16, PSMG4, CTSE, PNLIP, C7, WNT9A, CD200, IL18R1, PRDX2, LCAT, RAP1A, SLAMF1, OLFM4, SPART, YWHAQ, TBCA, WFIKKN2, FGF19, FXYD5, ESR1, ENPP7, TNFRSF13C, IL4R, NAGA, IL11, CDSN, MLN, TNFRSF11B, SDK2, C1RL, THSD1, IL5RA, ADIPOQ, LAT, FABP1, IL24, CXCL9, LPA, MGMT, OMD, NPHS2, IL10RA, PPBP, FLT3LG, PTP4A3, IFNGR1, JUN, SHH, PROS1, PRKG1, PTPRM, POLR2A, C1QTNF5, CKMT1B, SERPINA5, TNFAIP8, RICTOR, DDX4, CLEC4A, IL36A, PSTPIP2, VASH1, BID, NUB1, GSN, ICAM4, PON3, IL18, CNTNAP2, CXCL12, CFD, FASLG, COL5A1, CD4, FST, RAB6A, LATS1, MATN2, TYRP1, HLA-DRA, MMP1, CLEC4D, IL1A, APOD, HGFAC, NCF2, AMY1A, CEMIP2, NEDD4L, FCRL3, IL4, NT5C3A, KLRF1, IL20RB, BTD, SMOC2, TNFSF11, CRKL, RLN2, ITIH1, SERPINA7, NME1, TRIM21, IL3RA, LY6D, MDH1, CXCL14, CTBS, EPHA4, UBXN1, MAP2K6, COLEC12, PENK, IL7, SAA4, PTH1R, EP300, NBN, ACE, SIRT1, CFH, GCHFR

Column: 41380_2025_3032_MOESM1_ESM.xlsx-ST7-Unnamed_19
Genes (723): CACYBP, VTI1A, CGB8, SOD3, TRIM21, CTBS, CST1, CCL3, NHLRC3, CSNK1D, IL31RA, APOA2, DNAJB6, CD40, YY1, ACP1, NPHS2, PZP, BCHE, GZMA, MMP1, WASL, MEGF10, SPRY2, CD3G, FASLG, ADAM12, TP53I3, DAPK2, KLRF1, SEMA6C, PTPRM, PSTPIP2, CPOX, CRISP3, CLEC4G, EPCAM, MAP2K6, CCL20, GMPR2, CEACAM21, SERPINI1, COL5A1, TNFSF10, TBCA, AGRN, SERPINA4, CXCL6, PPM1B, CCL11, PCBD1, TANK, AGRP, KLKB1, CXCL3, TNFRSF11B, SCGN, IL20RA, DAPP1, IL17A, LSP1, AMOT, EIF4E, SAMD9L, TNFRSF4, GHR, MDH1, IL16, ANGPTL2, TRAF3, IL15, IL10RB, CTSO, EPHA1, ST8SIA1, ACHE, IL4, FSTL3, MICA, CRHBP, PTRHD1, NBN, ST13, YTHDF3, FGF6, ESM1, MGMT, GLRX5, CRLF1, METAP1D, TGFB1, CA8, CD22, CLEC4C, GALNT3, FGL1, UBXN1, SERPINF1, TRAF2, C1QTNF9, ANGPTL4, SERPINC1, AGER, TLR4, FCN1, CCL7, GBP2, CCL17, NME3, SCGB3A2, VASP, KLRB1, MMP10, CTRC, ARNT, FCRL2, TNFSF13, COL9A1, CAT, BSG, MICB, FKBP1B, NME1, TNFSF11, SELL, LAIR1, NEXN, NPHS1, ERBB3, NFASC, HIF1A, NECTIN1, LGMN, FGF2, NT5C3A, ADAMTS1, APCS, PIKFYVE, PLG, IFNLR1, ENPP7, CLEC12A, GIMAP7, VEGFA, IGFL4, SULT2A1, C1QTNF5, EPO, ANXA11, CD7, PADI2, ITGAL, F13B, MAPK9, FST, SPON1, CCL25, ATP5IF1, PIK3AP1, TOP2B, PROK1, TNFAIP8, MFAP4, ICA1, JAM3, DDX4, SCRN1, ERP29, ENPP5, FIS1, ADGRE2, VAMP8, DNAJA2, RIDA, APPL2, CD4, ZBP1, LCAT, UROD, TPD52L2, C3, LGALS9, TLR3, RABEP1, CTSC, PPP1R9B, SRPK2, SIRPB1, PRDX2, ABO, C7, SLAMF7, APOC1, CRELD1, LAP3, CFP, TGFBR1, IL20RB, SPINT2, IL6, NAGPA, F2, ANGPT1, SERPINA7, PRDX5, GSR, ACTN4, CFD, IL32, LTO1, RAB6A, ITGA6, PLXNA4, GP5, NCK2, REG4, CNTNAP2, PDGFB, MBL2, PREB, IL10, HRG, RAB37, GIPR, NCR1, FUOM, DEFB103A, CD226, RNASE6, THSD1, MTDH, NRGN, DGKZ, APOB, PLA2G4A, CCL13, DNAJB2, NEDD9, CRIM1, IL5, LIFR, MLN, TYRP1, ARHGAP45, DIPK2B, PTH1R, LATS1, BTN3A2, IL10RA, TGOLN2, PTX3, TPSAB1, PALLD, AMBN, CCL21, ITIH1, PGF, NXPH3, CDON, BTN2A1, TF, SERPINA3, STX5, TCN1, BCL2L15, LPA, FABP1, C5, CD36, AHSG, DEFB103B, IL12B, CKMT1B, C1RL, PRR4, STX7, MILR1, SNX15, A1BG, SKAP2, NAGA, LY6D, ERMAP, C9, FOLH1, RELB, IRAK4, BANK1, PRSS8, LAT, CFHR5, SFRP4, EGLN1, FGF19, LRIG3, FCRL6, NTF3, UNC5D, TERF1, CD200, ORM1, IL15RA, CLEC3B, ADAMTS4, BTD, LMOD1, RLN2, CPA4, IRAK1, CGB5, FLT3LG, CLSTN2, C6orf58, AXIN1, SH2D1A, SPART, PRR5, DNER, MOCS2, PENK, ANXA1, NFATC1, JUN, TIPE2, EVI5, SERPINA5, TNFSF12, ENAH, MXRA8, DBNL, HEG1, CST7, PGR, FGF12, BCL2L11, IL1B, VEGFD, KYNU, HCLS1, CLEC4D, GLOD4, CXCL12, SCG3, IL17F, F10, GLA, RBPMS, TNFRSF14, PSIP1, BLNK, TNFRSF17, CPB2, IL7, SPRED2, CSF1, TIMP3, DNPH1, PRELP, RPA2, LGALS4, PTPN6, TPP1, TGFA, DAG1, STX8, IL36A, ANKMY2, CD48, CCL24, C1R, CXCL1, SERPINB8, SPINK2, ADH1B, PSMG3, SAA4, DCTD, PNPT1, MERTK, SMPDL3A, MEPE, IL5RA, ADIPOQ, TPT1, CSF3, IL24, MGLL, TREM2, MYOM3, PARP1, SERPING1, PTGES2, APOF, HDAC8, IL31, IL22RA1, GCHFR, RICTOR, SIGLEC10, PON3, F12, IL18R1, APOE, BACH1, CEP164, CTSE, STAT2, PPL, SERPINA1, CASP9, ADGRD1, DGKA, CSF1R, VNN1, IL18, MZB1, FABP9, SELPLG, PER3, IL12RB2, LY9, AMY1B, RNASE4, LZTFL1, CFI, VEGFB, AMN, LGALS3BP, SNCA, PPBP, ISM1, IL11, DECR1, XIAP, CHRDL1, ARTN, APOA1, FCAR, RALB, IL2RB, NUMB, C1orf56, MATN2, REPS1, CD72, GOPC, HSD11B1, TLR1, CSF3R, S100A13, CKAP4, ACE, IL4R, HEXIM1, PINLYP, SCGB1A1, PLCB1, ATRN, SIT1, MARS1, IL36R, PROS1, DPP10, TNFRSF13C, PCDH1, F11, DBH, PRKCQ, ROBO1, SERPINA6, NRTN, ARHGEF12, PHYKPL, FCRL3, MRPS16, CFHR4, ALDH3A1, GZMB, CDSN, NCF2, POLR2A, FGA, CR1, SEMA3G, CASP2, PON1, HLA-E, PDLIM7, TBC1D5, CLEC7A, UBE2Z, RGS8, DDI2, B2M, HGFAC, MST1, PRKG1, CXCL10, ADD1, TP53BP1, IL36G, COLEC12, HMCN2, ICAM4, MPIG6B, CELSR2, SCGB3A1, PI16, C1QL2, NUDC, APOD, CEMIP2, PRDX3, CD40LG, SLC39A5, IDS, C1QA, YWHAQ, NFAT5, PNLIPRP2, KDM3A, LYVE1, MYO9B, IFNG, IL1A, IFNGR1, FGF5, AMY1A, BMPER, OMD, PSPN, DFFA, BID, CCL26, QSOX1, GAL, HPCAL1, CLEC4A, CLIP2, TNF, LTBR, CCNE1, ITGA11, IL33, CD300A, MKI67, PTP4A3, CHAD, CD84, IL3RA, IL21R, AKAP12, EP300, PKLR, GSN, GNPDA2, SHBG, PDIA3, GMPR, LRRN1, OSM, HSPA1A, ITGB6, SHH, SLITRK1, CXADR, MCEMP1, RNF168, TXN, RNASE1, PNLIP, HLA-DRA, PSMG4, ALPI, SUSD5, NELL2, B4GALT1, SCRIB, IL17C, EIF4G1, NFATC3, SMOC2, FGFR4, ITIH4, CXCL9, TNFRSF11A, TTR, LILRB4, PDZK1, GLI2, KLK7, DAAM1, CCL22, ADAM23, IL13, SPINK4, LAMA4, AMY1C, ADA, CD58, EPHA4, GAPDH, EGF, CD200R1, SIRT1, DTD1, OSCAR, TREML1, SDK2, SERPINF2, GIT1, EIF5A, BNIP3L, BAG4, MRC1, IL12RB1, PDE5A, AFAP1, PRKAB1, BCR, KLRD1, DAND5, AOC1, TFF2, APOL1, IL1R2, RABGAP1L, ITM2A, DENR, DBN1, CFB, TSC1, ASGR2, NUB1, NEDD4L, ACRV1, EDNRB, SELENOP, CLU, CD79B, PGLYRP2, ITGA2, CCL28, NCLN, CD160, TRIM5, INHBB, AFM, LTA, FOXJ3, CCN2, CXCL8, SYAP1, CRELD2, ACYP1, GC, WFIKKN2, EDAR, CD6, FN1, SMPD3, OLFM4, LRG1, CD244, TPSG1, CFH, CKMT1A, PAPPA, C8B, ECM1, WNT9A, CD276, GPI, BABAM1, FXYD5, LAMP3, INSR, PEPD, PF4, CRKL, PTPN9, IL17D, SLAMF1, C1S, POF1B, LY75, KRT19, ESR1, LHPP, CXCL14, CGB3, MANF, IL1RN, MVK, CSH1, TNFRSF13B, CD5L, IKBKG, VASH1, PLAUR, AKR7L, CEBPA, WAS, NDUFA5, CD70, SIGLEC1, SERPIND1, HGF, SUMF1, PRSS22, CD83, AGT, CFHR2, TSPYL1, FGF20, CSF2RB, RAP1A, IL17RB, BMP10, SHMT1, IDO1, FOXO1, F2R
